Paper: PMC12462111
Gene lists read by software from the paper's tables and supplementary files (Rummagene). Names were converted to human gene symbols, whatever the organism studied; row order is not kept.

Column: 13023_2025_4016_MOESM1_ESM.xlsx-Models-Human_gene
Genes (22): FUT8, DAG1, SLC26A2, PMM2, POMK, SLC35C1, NANS, MAGT1, MPI, DHDDS, SLC10A7, PIGK, TRAPPC11, POFUT1, COG4, POMT1, PRKCSH, TMEM165, B3GALNT2, MGAT5, B4GALT1, GMPPB
